Paper: PMC6604675
Source: Rummagene, which extracts columns of genes from supplementary tables. Genes are given as human symbols even where the study used another organism, and not in the table's order.

Column: medscimonit-25-4648.nxml--Targets
Caption: central median value of the PPI network for plumbagin in PC. As shown in **Table 1**  Details of corn targets of plumbagin against pancreatic cancerTP53MAPK1BCL2IL6PTGS2CCND1RAF1IL4RELAIL2MAP2K1CFLARMMP9IFNGMITFCASP1BIRC2BIRC3IL2RADUSP1CDC25AHSPA5CYP1A2CDC25BALOX15VDRTGM2DUSP6CYP2C19NQO1APEX1ALDH1A1
Genes (32): ALDH1A1, ALOX15, APEX1, BCL2, BIRC2, BIRC3, CASP1, CCND1, CDC25A, CDC25B, CFLAR, CYP1A2, CYP2C19, DUSP1, DUSP6, HSPA5, IFNG, IL2, IL2RA, IL4, IL6, MAP2K1, MAPK1, MITF, MMP9, NQO1, PTGS2, RAF1, RELA, TGM2, TP53, VDR
